Paper: PMC11172562
Gene lists read by software from the paper's tables and supplementary files (Rummagene). Names were converted to human gene symbols, whatever the organism studied; row order is not kept.

Column: ijms-25-05814.nxml-Table_1-Gene
Genes (6): HBA1, HBQ1, HBD, HBM, HBG2, HBB
